Paper: PMC3606436 (part 1 of 2)
Gene lists read by software from the paper's tables and supplementary files (Rummagene). Names were converted to human gene symbols, whatever the organism studied; row order is not kept.

Column: 1687-4153-2013-3-S2.xlsx-text_gene_disease-Unnamed_0
Caption: interactions were retrieved from two independent sources. We first extracted microarray data related to **2**  Additional file 2Disease- Gene Signatures. This file represents the gene signatures for each of the 24 diseases that we extracted from microarray data and from pubmed abstracts. The file also represents the combined signature of diseases from both microarray and pubmed abstracts  Click here for file
Genes (717): MITF, DPM1, BCHE, MTNR1A, CD5, NGF, COL10A1, ACSL1, ADRB3, G6PC1, PLAU, ETS1, HDAC6, HGF, MINPP1, PCK2, CSRP1, INS, BAG3, PDGFRA, A2M, PELP1, CASP8, EWSR1, DISC1, CA5A, ATR, MPI, PRKAR1A, GTF3A, GFAP, IGF1, TCAP, FGFR1, AGTR2, ANGPTL4, INSR, PAX6, RPS6KB1, MC4R, HSD11B1, EP300, CDH5, ATF2, HIF1A, DDOST, TUBB3, ITGAM, GRIN1, DPM3, CBFA2T3, FOXA2, RAF1, PDK1, CD33, ZBTB16, AHR, ITGA5, RAC2, AKT1, CCR3, ALDH1A1, ACSL3, HDAC2, XRCC3, GLI2, CYP2E1, KCNQ1, IGFBP7, AGT, ABCC1, IL10, CDH13, NOS3, TSPO, BCL2, ARHGEF7, FGFR4, CD44, HSPB1, FZD10, CD80, FGF2, MMP1, COL6A2, EGFR, IL3RA, ASH1L, ATF1, DES, FUS, ATF5, TPO, ABCA1, CD36, LEP, CTCF, TGFBR2, SUMO4, NT5E, KLK3, CCN2, MSH2, PTPN11, GNAS, CD55, ALCAM, NQO1, CCR2, CDK2, FGF23, DLG4, SYK, F8, CREB3L2, GIT1, AHRR, IKZF1, CASP4, PROS1, CCL11, MAP3K11, COL11A2, PDPK1, SLC2A2, AGTR1, GLO1, GRIN2B, ALK, DKK1, FYN, LAMA2, MAPK13, ATP1A1, CYP11A1, FGF21, CDKN3, MAP2K3, FRZB, GATA3, OPRK1, PIK3CA, FASN, CLIC1, COMP, CALCR, TSC2, ALPG, MEN1, ICAM1, RARA, APAF1, CREBBP, CGA, FLI1, GRK5, ALB, PCNA, CFTR, FAS, CDK1, NR0B2, MDM2, FOS, PAX8, JAK2, CTTN, HNF1B, MPO, PCK1, STAT5A, COG7, ELK1, BBC3, PAWR, SHC1, ISG20, KMT2A, KLF1, TYR, HDAC3, IL2RA, BCL6, KLK2, BMP2, MSMB, MAP3K5, HTT, COG8, CD69, VEGFA, IRAK1, MC2R, BIRC2, CDH3, PCCA, CASP1, MAPKAPK2, JUNB, CFLAR, CASP2, P2RX7, DLC1, PDGFB, NR4A3, C1QBP, HIPK2, IDH2, ACTB, ITGAV, IKBKB, AQP1, GJA1, FGFR3, FLT4, CD28, MAL, IL2, L1CAM, BMP7, HDAC7, FGF13, ARID4B, CYLD, GC, ICOS, CA12, CHEK2, CDH2, CHRNA3, FADD, COL13A1, BMP15, CASP6, MSH6, IL6R, CDKN2B, CISH, NOS1, ACE2, GAPDH, HMGB1, CD40, SEMA3F, NTRK1, FCGR3B, GSR, PBX1, PML, LPL, LRP5, LIFR, AGER, AKT2, MLH1, SLC2A4, EPO, RALBP1, MET, SLC35C1, DRD2, WWOX, PFDN4, CDX2, MLXIPL, TAL1, IRF6, IGF1R, TYMS, F3, ILK, BSG, NUCLEOLIN, AHSG, CCND3, CCNH, IL23A, GDF5, GSK3B, STAT6, ETV1, HSP90AA1, NR1I2, CCND2, CDH17, CDKN2A, ACTC1, CITED1, KIF11, NFKB1, CBFB, PMM2, AFP, CD19, TSG101, JUN, CALD1, RARRES1, PPARA, CDK8, CRYZ, IRF4, NRAS, CA1, POU1F1, GSN, CHGA, IL13RA2, VKORC1, CTNNB1, PRKCE, KIF5A, CCR5, CCNB1, RPS27A, CHRNA5, ALDH2, NUP98, NOX4, KITLG, IQGAP1, CHI3L1, DNMT1, CXCL1, ADAM15, STK11, APOB, SLC6A3, EPOR, E2F4, ELN, CTSD, PPARG, BRCA1, HBA1, C3, IL15RA, FZD3, ABCC8, CDH11, SPP1, COL2A1, CD8A, AQP2, APP, ALG3, GADD45A, MAPK9, PTCH2, AASDHPPT, IL1B, ARHGAP1, NEB, CCL21, TRIM24, ALOX5, IGFBP1, AQP7, DCTN1, E2F1, CTNND1, F10, GATA2, CIITA, ANKRD1, ACVR1, CAD, GLI1, IL7R, RNASEL, ABCB1, CTSB, ERBB3, PGD, EIF2AK2, ADAM17, AREG, IRS2, MPP2, APC, GRIN2A, ENPP1, DBI, CYCS, CXCL13, BDNF, SMPD1, DAPK1, AKR1B1, BGLAP, PADI4, TCF7L2, TXNIP, ARG1, ASPM, HOXA9, SELPLG, TLR4, KIF5C, IRF3, KDR, RNPS1, MYOG, PLK1, GK2, TSHR, GSTP1, EZH2, PDE4A, COL6A1, APOE, NFATC1, CAMKK2, IL21, EDNRB, CALM1, NR3C1, MMP3, CCNE1, CDKAL1, PHB1, HDAC4, EPHB2, HNF4A, INPP5D, KLKB1, CSPG4, CCL2, CASP3, CAV3, ADRB2, CCL5, ALG8, MAPK1, MAPK12, CDK4, VDR, PPP1R15A, ABL1, ACTN4, NF1, HDAC1, APOA1, ERBB4, PRKACA, ACP5, HOXA10, FLT1, MEIS1, ANTXR1, AR, TLR1, PTEN, IRF7, DKK4, CSF2, EFNA1, DBH, CAV1, MYC, EPX, CDK6, ABCC2, CXCL12, FN1, JAK3, CD14, IGF2BP2, CA2, MXI1, EZH1, IRF5, AGAP2, CCDC6, HSF1, HSPA5, ALG12, ATN1, CHUK, PAK1, HIP1, CD7, NPM1, EGR1, ETV6, FOXO1, ACACA, BRCA2, KRAS, KIT, LEF1, CP, HOXB13, CCN1, COL18A1, HMGA1, NUP214, FGF18, OPCML, SEC23B, PXN, BCL2L1, STAT5B, CHRNB4, EPCAM, CD38, HRAS, CD151, PON1, CALCA, MTNR1B, TNNC1, CD4, NOTCH1, CPAP, GNLY, RXRA, CREM, KNG1, DYRK1B, FOXP3, STAT3, LTF, IL7, ID1, PGF, PRNP, FLT3, MAOB, PTGS2, CYP1A1, SPTB, RET, GNAQ, SCN1A, KLF6, MUTYH, CCL20, ERN1, AURKB, ADIPOQ, BAG1, GSTM1, SMAD3, CCR9, TNF, IL15, PLA2G4A, ENG, PNLIP, CD82, ALG9, RB1, MMP20, CEACAM1, ATM, IL1A, FMR1, F7, F2, CSF3, IL18, GPRC5A, VEGFD, FHL2, IL13, PALB2, BIRC5, IRS1, IL3, MTHFR, ESR1, IFNG, PRLR, COMT, CDC25A, NRP1, SMAD2, KLF5, DOCK1, PDE10A, PIM1, GMFB, JAK1, GPT, PTPN22, TOP2A, CAST, CALR, RARG, MSX1, MAP2K1, BGN, CAT, EIF2AK3, ALAS2, CXCR4, CYP7A1, SLC22A8, SRD5A1, LDLR, DCN, ARRB1, TCF4, ITGA6, MMP13, AURKA, ESR2, MMP2, LIPE, BMPR2, MMP9, LAT, SP1, SLC19A2, GATA1, ANGPT1, ATXN3, APOA2, STAT1, PRKCH, ATF3, CD22, CYP17A1, COG5, HMOX1, NLK, BCL10, AIFM1, GCK, PDGFRB, ZAP70, MYB, CREB1, ERG, CDKN1B, HNF1A, PARP1, TLR2, MPDU1, MAT2A, LTA, NCOR2, CDAN1, RUNX1, NPY, ETV4, BMI1, NRP2, IAPP, CDS1, HMMR, ALG6, CAPN10, CTLA4, B4GALT1, ADORA2A, CPB2, GDNF, EDN1, CA3, COL1A1, PGR, RIPK1, CASP7, ACSL4, ACVR2A, BACH1, TP53, BRIP1, IRF1, HP, NOTCH2, BCR, ARRB2, CDH16, CD2, ROCK1, SMAD4, MLC1, MAPK14, NCOR1, MMP14, GNRHR, CD52, EGF, SPHK1, ACHE, CASP9, SPARC, ERBB2, CSF1, SRC, FZD9, BARD1, CABIN1, CCND1, LRP6, S100A4, IGFBP2, GK, LEPR, ARF6, ID3, FABP4, CEBPA, CDH1, CD86, FZD7, BMP4, CD70, SLC18A2, CDKN1A, ANXA7, ATF4, DHFR, ADIPOR1

Column: 1687-4153-2013-3-S2.xlsx-microarray_gene_disease-Unnamed_0
Genes (1935): BIN2, KIF11, EBI3, SYN2, ICAM1, CACNA1C, CSE1L, EZH2, LAMA2, PCK1, HDAC11, TERF1, AHSA1, MAP3K7, ALK, PRKCI, NUDC, CSF1, BMP7, CHRND, C1QBP, HTR1D, EIF2AK3, MS4A2, FBXW11, CDH18, MPI, MMP13, GNAI2, CD2AP, CCR3, BSCL2, IPO5, CDCA8, ITGA4, CGA, P2RX4, NR0B2, ADCY3, HNRNPA0, DDX23, FZD10, CENPC, MAP4K3, CDK8, NR0B1, PLAGL1, ALG3, FGF14, KCNJ1, COL3A1, C2, GRK2, ACADSB, GPT, NF1, FYB1, KPNB1, TCL1A, GTF2IRD1, COMP, HSPB8, CHRNA4, MSH2, DAPK3, PRKCH, TSG101, HNF1A, PDE4A, PTPN12, IL13RA2, DKK1, ACSL5, GDF5, CTTN, KCND2, EHHADH, CAMK2D, TPO, LRP5, PTGER4, GABBR1, FKBP3, ARHGEF6, NTRK2, FLT3, NR2F1, COL7A1, AIFM1, MTHFR, OPRL1, IL15RA, CACNG2, NUP155, ARG1, CDK7, CREB3L1, ACE, EEF2, ANGPTL4, IL3, BMP8A, ETV3, KPNA1, PPP2R2D, CXCL13, HMGCS2, COL4A6, NR2C1, SQSTM1, NR2F6, TXNIP, EPHA3, CDH22, FKBP5, CDK4, CDKN1B, NUP37, CSNK2A2, LAMA1, KCNH2, CABIN1, PTK2, CYP11A1, IFNAR1, DOK4, SERPINE1, CCL11, BMP1, FHL2, PLCG1, NPAS2, SCNN1B, GADD45A, RAPGEF1, NRP2, CYP7A1, CD5, FLNA, SLC22A4, FLCN, LIPE, KCNE4, IL5RA, IL23A, ITGB6, BRF1, ALG8, NQO1, FGF22, TUBA8, EFNB2, RETN, NGF, ALOX5AP, FZD4, IL18R1, PDE4B, TRIM33, CD14, TUBB, SFI1, HLA-DQA1, CHRD, NUP210, CHP2, DOCK2, FGF9, HOXB1, LDLRAP1, GCKR, MAX, DDR1, AHSG, FOS, PTGER1, DVL3, RALGDS, GRB7, MAP3K10, CDH11, CRKL, CAT, EIF1AX, BTG2, RPL36A, FZD6, CCNE1, CDH6, CDKN2A, COL9A3, GMFG, KCNJ8, PALB2, CALM1, CLIC1, GSTP1, ACAA2, MYH3, MAPK7, PRKX, BIN1, CAMK2G, CCL22, COL1A2, NEDD4, MATR3, GPRC5A, COG8, PXN, CCND1, CDH3, DNM1, CHRNB2, CENPU, F13A1, ASAH1, RGL2, MC4R, HLA-E, NFKB1, SLC22A6, BCLAF1, HIPK2, PPP2CB, ITGB8, HMMR, BBC3, TAF1B, LDOC1, DKC1, ARID4A, NUP133, EHBP1, DAD1, EIF4E, AQP2, ANTXR1, MEIS2, CHD8, HHEX, PRKCD, CDH13, ATF1, DPM3, CD33, CILK1, LIMS2, HSP90B1, TBCB, ELK1, KIR2DL4, CDKN2D, PCK2, IGF1, NKX2-5, DYNLT1, CCL14, CENPM, ATP6AP2, KLF6, RETREG1, FYN, DES, GORASP2, HTR6, JUN, GTF2E2, COPS2, PDE1A, COX5A, SMAD4, TCF4, LRP1, LYL1, PTGS1, CAB39L, MSX1, MED6, DHFR, NFKB2, E2F3, PLG, HNRNPA1, GABBR2, F10, ASIP, PRKAG1, HLA-DOB, EED, PLK1, ADRA2B, MAPKAP1, CAMK2B, PDE4C, HNMT, TRIM27, NRP1, ATP4A, ACP1, NTSR2, DHODH, PHB1, KNTC1, CAST, COX7A2L, ISG20, NR4A3, RPL24, FGF5, SPTB, ALG6, BCL6, EIF3A, HIF1A, SNCA, DYNLL1, CALD1, PPARGC1A, ECD, SSRP1, SP3, ACSL4, NFATC3, ARHGAP1, B9D2, CP, EIF2S3, COL11A2, SHMT1, IFNB1, EEF1A1, RASGRF1, CRYAA, MRAS, NFATC1, BLK, FRS2, ACTG2, HSPA5, CTBP1, NFX1, SLC18A2, IPO7, SIN3A, MPP2, AQP7, EZH1, NEUROD1, AKAP8, ALCAM, CDH15, NSD1, CEBPA, CD81, ACTN3, GNG10, MED1, KHDRBS1, CCNH, ALB, PDGFRL, LAT2, NUP50, GTF2F1, DDX3X, ICAM3, COL2A1, SMAD6, ADIPOR2, LEPR, EEF1D, PICALM, CD79B, COL6A3, MLH1, CDC7, MAP2K2, EP400, ACTR2, IL6ST, STAT3, SCNN1A, FUS, HGF, SOAT1, THRAP3, CDH10, APRT, EPHA5, ATIC, CEP55, PDE7B, GTF2F2, GNAL, CDH12, HSD11B2, PFDN4, HMGB2, NUP188, RPL18, HSPA1A, DUT, IFNGR1, NTF3, COPS6, CENPF, TUBA4B, DUSP2, RPL11, CDIPT, SMO, FOXP3, ADORA1, CDH7, KDR, B2M, CDK1, CA14, SLC6A4, IRF4, CIITA, PPARD, CDC16, EPAS1, ZBTB16, SPARC, IL10RA, GABRB1, CEBPE, ALDH1A1, COL16A1, LBP, APOA2, BCL3, KAT6B, CBS, ERC1, PRKAA1, RAPGEF4, EFS, SHC1, GNAT2, CAB39, HNRNPD, MSR1, CXCL12, NOL3, KLRC1, NSMAF, ATP5F1C, HDAC4, PLTP, CELSR2, ADAM15, LEP, TMOD1, ING2, MYH8, ITGBL1, CD8A, IRF1, EDN1, TPK1, CXCR1, FZD8, TYR, ARVCF, SIN3B, IKBKB, EIF2AK2, HLA-DMB, SLC6A3, BCR, IGFBP1, GMEB1, ANXA2, NUP93, DAPK2, LMO2, GLO1, AQP1, GNA15, PRODH, RXRA, DPM1, DRD4, MAPK14, COX7B, DRD5, CACNA1S, ENPP1, FZD2, RARA, CSN2, COL9A2, AGRP, KIR3DS1, POLR1D, GIPC1, SLC7A11, IL7R, ADRB2, CD247, ADA, BRIP1, ACAA1, HLA-DRB3, RIMS1, SFPQ, PRKD1, CKAP5, COX4I1, CA4, IL15, CSF2RB, NUP54, CYP4A22, LSM2, APOC3, RIPK2, COL13A1, GOLGA8B, MAP4K2, PFDN5, IGFBP2, TRIM24, FES, MSN, LRP6, MYL3, PRKN, PALLD, IDE, CSNK2A1, IL7, SEC62, CCT3, NCOR1, EPO, SAR1B, LPAR1, RPL12, ARID4B, MAPK8IP3, RASIP1, TSC2, CCT4, SQLE, F9, SKIL, RPL36, CD7, GNB2, MLF1, SFN, CYC1, COL1A1, CFL1, FGA, ODF2, ITGB3BP, MYOG, F8, IRS2, RAN, AKT2, CASP1, ANGPT1, HNRNPL, CDH4, ARR3, APOA1, P2RX1, PLCG2, BLNK, ANXA1, PTCH1, BDKRB1, F11, ERG, MMP1, FGF8, CSNK1G3, VKORC1, PRKDC, BMPR1B, DUSP3, DDX54, ATP1A1, ATP5F1B, FAF1, CD74, CYP4A11, BCCIP, CD4, FGF2, PDE8A, ADORA2A, RB1, STMN1, CHD3, KPNA3, GPR19, PBX1, KRAS, DUSP14, ACSL1, MAOB, C3, ADCY9, HLA-DRB1, ATF5, LTA, HDAC2, JUP, CALML5, COL5A2, DNAL4, INPP5D, KLK2, PPM1A, AKT1, CD83, RPL35, GRIP1, CACNG1, PDE1B, EHD4, CAPN1, ABI1, DAPK1, HELLS, CHIC2, MALT1, NOS3, PRNP, CD38, ADK, CCDC6, CD2BP2, GP1BA, H2AZ1, NFKBIB, CTSL, ITGA10, ADIPOQ, CA7, LPAR3, AXL, ETV4, SH2B2, NCOA6, CNTRL, PRKAB2, PPP2R2B, BCL2A1, NDEL1, PLAUR, CBX3, PPARG, CREB3, ITGB7, APBA2, IGF2BP2, POU2F2, RNF111, ANXA6, RPL32, RPL19, PTGER3, HLA-DQB1, APOE, HNRNPF, ACVRL1, LSP1, TUBB2B, HIBCH, COX6B1, TOP2B, EGFR, PCM1, SPI1, SLC12A2, PAX6, MAPK8IP1, EFNB1, HCLS1, FKBP1A, HNF4A, BMPR2, CSRP1, GRK5, MXI1, GEMIN4, CACNA2D2, RPL13, AGT, GNAI1, ITGA3, CREBBP, AVPR1B, FASN, TFAP2A, CD2, COL14A1, PILRA, HTR2A, AURKB, CACNB1, CSNK1A1, NLGN3, LAX1, MAP2K1, ENG, INS, ABCA1, KCNMA1, NCK2, ACSL6, ASIC1, TICAM2, RFK, CCL13, CALY, FLT4, JUND, TOP1, DUSP4, CCT8, ARHGAP10, DLEC1, HLA-DMA, CSNK1D, NEUROG1, PI4KA, RET, FN1, SUMO4, IGF1R, CUL1, TRDMT1, CITED2, CPE, ELN, STAT5A, CENPN, BIRC3, ITGAE, CCT2, APC, PGD, HDAC3, CENPI, SETBP1, SEMA3F, IL13RA1, HNRNPK, CSNK1G2, LRP8, MTR, AP2A2, GUCY1B1, COL6A1, GHR, NEDD4L, TUBA1A, GABRB3, TUBA1B, DKK4, GRIK2, TP53, RPL26L1, EZR, JMJD1C, PPIA, SLC2A2, HSPB1, AKAP11, LYN, ADIPOR1, CCN1, PPP1R15A, GLMN, MTTP, FCMR, EWSR1, NCBP2, EGR1, ATF3, CA12, NFIC, GRIA2, EPS15, CD48, ADAM9, CTNNA1, CASP10, FMNL1, RYR1, GATA2, NDE1, GRB10, CDC40, MC2R, PTGER2, CDS1, KLF9, MED13, SUMO1, NLK, P4HA1, CD86, CFLAR, CBLB, HLA-C, EPB41L1, COL4A2, CHD9, CD3G, GATA1, CTNNAL1, KMT2A, DPYSL2, LNPEP, SMPD2, DLG2, MYBPC2, ERO1A, PCNA, PRODH2, CCL5, IRAK3, GDI2, DUSP7, CEBPB, G6PC2, ITGA2, MPZ, KIF2C, CD37, NPY, AKT3, CDH19, ADA2, MAPRE1, KIF5C, GTF3C3, CACNA1B, BACH1, TBK1, FAIM, PROZ, MAD1L1, KIF18A, ABL1, ABAT, DUSP10, ATM, ARHGAP5, RHOA, HMGB1, GNA14, GABRB2, HLTF, RPL23, MLH3, CSPG4, APBB1, ARID1A, SH3BP5, ERBB3, GIT1, STAT1, MAP4K4, COG4, DSN1, SCN2A, PRKCA, BAIAP2, WFS1, PIK3CB, GATA3, SMARCC1, RPL29, ETV1, COL8A2, DNAJC8, TBCE, MYD88, AASDHPPT, COL4A1, KCNJ5, CARD8, CAMK2A, ERN1, MPL, FOXO4, DDX5, PMM2, CD151, IDH2, E2F5, ALPG, MOS, GRK3, GRK6, SGMS1, SRD5A2, CDK9, PDE3B, LCK, GPC1, PTPN22, EPCAM, OLR1, INSR, STK17B, MLXIPL, CCNB1, ELMO1, KCNK1, CTDSPL, CCL2, A2M, MAPK9, OAS1, LPXN, EFNA1, VDR, IL6, FABP3, CSF1R, MAP2K3, HPGDS, NRAS, GNG5, HP, TLE5, BLM, APOL2, MEF2C, XRCC3, NUP153, STK11, APOH, MAP2K7, NEK2, GNA12, RPL28, FLI1, IL18RAP, MMUT, BAG4, BMAL1, GTF2B, BAG1, NGFR, DCTN3, ITCH, KLF1, TCF3, CYB5A, GATAD2A, RSL24D1, ICAM5, CSK, PRKAG2, CHRM2, GRB2, CELSR1, MAP2K5, RXRG, ANGPT4, ATP2A2, PI4KB, MLLT11, NQO2, GTF3C5, ITGA6, GATA4, DOK3, FOXG1, ACADM, ICAM2, HBP1, GGCX, NR1H4, PREB, SMAD2, BDKRB2, MAPK6, AHR, ASAP2, CTBP2, TUBB6, FABP4, HLA-F, MAPK4, PARP1, TCF7L2, GSPT2, HLA-DRA, CD52, COG5, LAMA3, NUP62, MORF4L2, SRD5A3, LTK, CDC25A, GP6, FZD7, BAMBI, INPP4B, COL15A1, CHD4, CA9, BCL2, APH1B, ALDH2, CCNK, LY86, HDAC9, MSC, KRT7, MAOA, PPM1D, CCND2, GALNT12, RUNX1, FADD, TNNC1, ATP6V1D, ITGAV, CCNC, DHX9, CHRM5, PIAS1, ITGA7, BCL2L1, PIK3C2A, KPNA2, RPL10A, HSF1, RASA1, ACP5, CBLC, ABCB1, PRKCB, IBTK, ERBIN, NCOA3, ACAP1, GCGR, COL11A1, RRAS2, DCTN1, AFDN, TYMS, CACNA1E, RARRES1, SH2D4A, FABP1, FGG, CHUK, FEZ1, GMFB, ACTN4, ALG9, LAMA5, GSK3A, NRBF2, ID3, CSTF1, BAG3, SCN4A, CAMKK2, NEDD9, ACTR1A, EGF, LTF, FZD5, HTR1B, FCER1G, DNAJC3, SPHK1, RPL27A, SMARCC2, LPAR2, CTNND1, CACNA1I, ACTN1, KCND3, LAMB1, PPP1CA, CYP11B1, ARHGEF12, LAMB3, GTF2E1, AGER, LIMS1, HGS, ATP5F1A, EPHB2, RHOQ, CD69, PLA2G4A, ITGA8, DAB2, MYC, APP, COL5A3, EIF2S1, LGR4, SELPLG, CHM, CXCL8, ACACB, CEBPD, IPO8, MAPK10, DYNC1H1, MARK2, ERCC6L, B3GAT3, SRC, MMP14, CORO1A, NR1H2, LY96, CYP2E1, TNNC2, BMP2, HNRNPH1, HOXA1, MAPKAPK2, MAGED1, CAPN10, TUBB4B, SPDL1, BAZ1B, IRF6, CDK5R1, CDKN3, BANF1, GEMIN7, G6PC1, DUSP5, IRF3, CEP57, INHA, HMGCR, CXCL11, RPL17, NUMA1, HLA-DPA1, TOP2A, CREM, IL2RA, SMPD1, NUP205, ATRX, MPDU1, KCNMB3, BCL10, PDPK1, ADAM17, ID1, CD70, NUP107, MMP9, DAP3, ASGR2, COL9A1, PGF, ADRA2A, FLNB, CRADD, PRKAR1A, ELAVL1, CLTB, CDC27, S100A4, CYCS, PTK2B, MAP3K1, RAP2A, SLC29A1, SLC12A5, PIK3R2, CCL21, IL2RG, CYTH1, JAK1, HOXC4, TUBG1, CHRNE, ADORA2B, CASP4, FOXA2, ARHGEF2, ARRB2, CTLA4, CHAF1A, DBI, HRG, IL1R1, CPT2, HMOX1, ARHGDIB, COL6A2, FRAT1, VEGFA, TAF1C, ME1, INPP5E, ADORA3, EEF1B2, DLC1, CCL16, GABARAP, CX3CL1, CACNB2, HOXA10, ITGB5, HOXB8, FGF7, SLC19A2, AKAP9, GRIA4, DRD1, GOLGA5, FGF1, PDGFB, DUSP1, AKR1B1, PRKCE, ALG11, ARRB1, MMP3, HPRT1, APPL1, F11R, CDON, PAFAH1B1, APBB3, CALR, EPHB4, MAP2K6, CCR2, CD55, GLRA2, SH3BP2, MEF2A, PFDN1, NRXN1, CAD, COX6A1, SLC35C1, P4HB, GNG11, FGFR1, CDH2, ITGB4, CSTF2, EPHA1, BID, CREB1, CEACAM1, CD53, CASP6, CDC20, PLAU, AMHR2, PDGFC, PRKAB1, TAF11, MCCC2, CLTCL1, ALDH7A1, DNMT1, SRPK1, CDK5, MAP2K4, LIPC, FRS3, MMP2, NR3C1, LAMC2, CPB2, PARVB, DHX38, GNAT3, CA2, CDKN2B, HLCS, CHEK2, CAMKK1, SRP72, FRZB, CASP7, AMBP, EPX, MIS12, SPTLC1, SHC2, MYB, IGF2R, LDB1, RAPGEF2, NUCLEOLIN, KNG1, RARG, LDHA, PRKAR2B, MTRR, CHD1L, KIF15, GNG12, SLC6A2, DOK5, ALAS2, ACVR1B, ANKZF1, GAB2, EPHB1, FCER1A, EFNA5, ARF6, CSNK2B, MYL4, NPM1, PMP22, CDAN1, HLA-A, NSL1, VEGFD, BCHE, KCNJ9, CBFA2T3, MAP3K11, COX7C, IL20RA, LPO, SYK, HSD17B2, GNA13, GLI3, TGFBR2, SIGMAR1, IL21, PAX8, GC, CTNNA3, MET, INPPL1, IMPDH1, ELF3, TAL1, GRIN2D, POLA2, MED24, HOXB7, PIK3CD, ASPM, TANK, RAP1A, HCFC1, CLIP1, MRPL11, GNB1, GFAP, SNU13, MAP3K4, CITED1, EDNRB, NR2F2, E2F1, CD40, ABCC1, ABCC2, CAV3, INPP5B, CAMK4, FGF13, CA3, GJD2, PDE10A, GNG3, IKBKG, PTGS2, HNRNPR, PROS1, AGRN, HOXA5, CCL8, AKR1A1, MAP3K8, NR3C2, HOXC8, TUBD1, PCCB, ARHGAP45, MAD2L1, AGTR1, SPARCL1, PON1, HSP90AB1, HNRNPA3, CFTR, DDOST, HDAC5, BMPR1A, CACNA1A, SSNA1, CD22, MAT2A, IRF2, NR4A2, CENPE, LAT, IL6R, CHL1, COL8A1, TRRAP, ANAPC10, PSMC5, ACADL, IGFBP7, CEP76, FGF16, MBD1, TIA1, DOCK1, PCCA, NUP43, PANX1, RPS6KA3, MGAT2, ITGA5, NUAK1, CDH1, NOTCH2, RPS6KA5, NFE2L2, ACTA2, CD3D, EIF5B, RB1CC1, ANKRD1, NCK1, CCL18, BTK, BARD1, CARM1, SEC23B, CRHBP, CACNA1H, MYL1, KCNQ1, MAP3K5, FGF17, HSP90AA1, HDAC7, ACTB, H3-3A, ADCY8, FZD9, SRD5A1, PLAT, CEP70, MAPK13, HCK, NCAM1, RIPK1, RASA2, KRT12, HSD11B1, ADRA1B, CHI3L1, BMX, PDXK, RUNX1T1, MAGOH, CD63, DCN, IL11RA, GNG13, EPN1, CXCL1, KLC1, ITGA9, RANBP3, BUB1B, FLNC, PC, RPL31, CASP8, LYPLA1, ILK, GRIN2C, DYNC1I2, MEN1, DUSP8, RASGRP2, CLP1, BUB3, CELSR3, COX6C, SLC35A1, CALCA, LAMA4, G3BP2, PDGFRB, CHRNB1, PTPRC, GADD45B, ASAP1, BIRC2, PIK3C2B, ALDH1A2, CYLD, F3, RPL15, KCNN2, PCSK1, RPL8, CPT1A, MICALL1, APH1A, COG7, CCT7, COL4A5, MMACHC, APOBEC3G, BCL9, CD72, PSMB4, CREB3L2, SERPINB2, RPL3, MMRN1, CEP192, GLRX5, PPARA, ARAF, GNAZ, AKR1D1, IRF7, MBD4, CD79A, ADRB1, EXOC7, GRB14, ETS1, NCOA4, ACACA, SRSF11, CDC37, TUBA1C, FER, ASPN, PIK3CA, CBFB, DYRK1B, HSD17B1, GK, ACAT1, NR4A1, GAS6, DLG4, ATR, CDYL, GLI1, FOSL1, CTSD, KIF23, CLTC, FGB, FCGR2B, PDGFA, CTSB, ATP2A1, DKK2, GPR161, BMI1, DCTN2, CD44, HNRNPA2B1, IQGAP1, EPHA2, CNTN2, TCAP, FAS, SMARCA4, LRP2, COPS5, KIR2DL5A, GRIN2B, ZAP70, GNAI3, RNF19A, AFP, PRKACB, CHRNA1, ID4, HOXA9, PPP2CA, KLKB1, GSTM1, CXCR4, KCNN3, SCN9A, ATN1, CDK3, STAT6, HRAS, ADH7, PIM1, FKBP2, ALOX5, NID1, KIT, APOB, CRK, LEF1, CENPA, RAPGEF3, SPOP, CD3E, SLC25A38, CCL4, CCL7, HMGCS1, COL4A3, BCAP31, OPCML, GLI2, APBB2, EID1, DCP1A, SNW1, IL12RB2, CCND3, LMO1, SH2D2A, FASLG, CASP3, IL1B, MCC, CISH, CAV1, CENPT, SMAD7, FOXO3, CSF3R, ABCB7, PDLIM7, LMO4, ACVR1, CDC25B, LIPA, ATXN3, PROC, COL5A1, SMAD3, MAPK8IP2, GSN, CTPS2, PRKACA, GRAP, HIP1, MEGF9, LAMB2, LPL, IFNG, DAPP1, DUSP6, EPHA4, RPL13A, GJA1, ACTL6A, PAK1, RELA, BSG, KCNN4, TUBB2A, SET, CEP135, LDHB, GRK1, CSNK1E, COL10A1, PPP4C, DNM2, PDE8B, CDKN1A, CCR5, HOXB13, ARHGEF7, AOC3, GUCY1A2, HOXD10, ETV6, CLASP2, FGFR2, RALA, DFFB, CTNNB1, ERBB4, GTF2A1, ACTC1, HIPK1, STAT5B, HTR2B, COL17A1, ATF4, EIF2S2, PTEN, ADRA1D, FBP1, WNK1, PCNT, APLP2, DEK, BMP6, F2, DNAJB6, NCOA2, DNAJA3, NOTCH1, CHRNA2, E2F4, HOXD4, GUCY1A1, RPL35A, CD36, LCP2, COX5B, FGFR4, FLT1, CD80, ASH2L, EGR2, TBCC, AAAS, P2RX5, ELF1, P2RX7, FGF21, AP2M1, AURKA, KLF5, IL18, CPT1B, KCNMB1, FGF3, ETS2, ITGB2, ANXA7, BMP10, ID2, INSRR, PRKCZ, HNRNPUL1, IFNGR2, TLR2, DUSP9, FOXO1, FMR1, ACOX2, RNPS1, PIK3R3, FGR, BMP4, DVL1, PTPRF, GNA11, PIDD1, GAPDH, ITK, HTT, ELP1, ITGB1, IRAK1, KIF2A, SMPD3, MEIS1, CETN2, CENPQ, AHRR, NDC80, ACHE, SRSF1, FCGR3A, HDAC1, KIFC1, SPP1, MATK, LAMC3, MAL, GRIK3, ESRRG, GTF3C1, MITF, AREG, AP2B1, RASGRP3, THRA, CACNA2D1, CASK, OVGP1, RIN1, OFD1, CBL, ZFHX3, BGN, CTSG, GSK3B, JAK2, MED14, COL18A1, ALMS1, PLCB1, LPA, BST1, TBCA, AR, ETF1, INCENP, CEP290, RPL30, NFKBIA, JUNB, ACTG1, BCOR, RPL23A, TUBB3, CDC23, KLK3, ATF2, COMT, CNTN1, GNAT1, PPP2R5D, ACOX1, SLA, CCT6A, CDH5, PDE4D, SMAD5, PDGFRA, LAMC1, MCCC1, ASPH, PPP2R1A, IQGAP2, LTB, NR1I3, NUP85, PDGFD, CTNNA2, GTF3A, RALBP1, BRD8, PPP2R5C, HNRNPC, CCT5, CARF, BMP15, FAU, CEP63, C6, ADRB3, BIRC5, LPP, GCM1, AXIN1, DOK2, IAPP, GTF3C4, POLR1E, CDH16, CRYZ, HLA-DPB1, PIK3R1, MAPK3, HBA1, GNAQ, CLTA, PECAM1, ACSL3, SMARCE1, SNRK, RNMT, FKBP4, PARD3, IRF5, IL4R, CD82, KRT8, CCNT1, CLU, CACNB3, PFDN2, MINPP1, HNRNPU, TUBA4A, BAX, KLF11, ARFGAP1, BAD, NRIP1, CTDSP2, KIFC3, CDKAL1, PLAG1, IL13, RAD54L, GNB5, IL3RA, ELF4, F7, GNAS, NT5E, CTPS1, LZTS1, LDLR, GRSF1, CLASP1, TSPO, IER3, CYP27A1, PELP1
